Source: Rummagene, which extracts columns of genes from supplementary tables. Genes are given as human symbols even where the study used another organism, and not in the table's order.

Genes (35): QTRT2, CD9, KIZ, SMC3, RUFY3, EPG5, DMD, SNAP25, PLPPR4, DCLK1, TAMM41, GIGYF2, SKIC8, AVL9, TTLL3, DOCK9, ANKRD28, SMIM14, DHX57, HERC4, PPP1R3A, ARHGEF7, TMF1, SPIN2A, ARHGEF10, MIER3, PELI1, TIMM8A, CFAP69, ANPEP, TMCC3, ZNF277, FANCA, FUS, MYO1D
Column: supp_gkr715_nar-02838-a-2010-File008.pdf-0-Gene_Symbol
Caption: Supplementary Data

Genes (37): RALGAPA2, PIK3C3, JAKMIP2, CMIP, NBPF12, BCL2A1, FAM221A, SUZ12, BTF3, SPAG11B, POLH, MFGE8, TRMT10B, SLC22A25, ACACA, CADM2, MED26, ADAM33, RAB12, RNF115, NOS1AP, PPP4R3A, DIAPH1, PRG4, PRKRA, WDR4, TGFBR1, ABCC3, SLC44A1, CATSPER2, RNGTT, B4GALT6, TJP2, SMAD4, CFDP1, AGAP4, RIF1
Column: supp_gkr715_nar-02838-a-2010-File008.pdf-1-NUP54
Caption: Supplementary Data

Genes (36): RAB3GAP2, MED6, PRSS1, ANKRD13A, ANAPC5, ENTHD1, KCNRG, ZNF28, KLHDC4, WDR41, STK4, RPL22, VTI1A, SRGAP1, CDC42BPA, TOP2A, MYO19, MTHFSD, NFE2L3, GPR135, KLK13, CRELD1, KMT2A, RAPH1, BRD1, SLC26A7, NEK4, RORB, LONP2, FGF18, MKRN2, CHD2, USP32, AFF4, BCOR, VPS13C
Column: supp_gkr715_nar-02838-a-2010-File008.pdf-2-AKAP10
Caption: Supplementary Data

Genes (41): PHF11, TMEM44, BRD8, TASOR2, TAF9B, BCL7A, PGAP1, OSCAR, SEMA4D, DOCK5, RAF1, RASEF, TMEM144, OTUB2, BLTP1, OFD1, VPS13B, SATB2, IFFO1, FGFR1OP2, USP34, ARHGAP21, PRKD3, MDN1, NDUFA5, SPG7, GPM6B, ARK2C, MCTP2, DDX50, CALD1, PAPPA, PHF20, LPP, ANKRD13D, FDFT1, CARD9, FOXP2, SCD5, SCFD1, PATL1
Column: supp_gkr715_nar-02838-a-2010-File008.pdf-3-RORA
Caption: Supplementary Data

Genes (42): SLC25A36, SP140L, KIF13A, SLC52A2, GLMN, PDCD6, GRAMD2B, TMEM86B, RAB18, FNBP1, LPCAT4, GCNT7, MFSD1, SUSD6, ACTMAP, AHI1, ZNF160, VEZT, G6PC3, TNRC6B, AKAP8L, IQGAP1, DDX10, YLPM1, KIF23, RANBP2, ANKHD1, GKN1, NUP153, HSDL2, GOLM2, HNRNPDL, ABCA5, RBM39, RBL1, AURKB, CYCS, PSME4, GART, ZFAND6, TRA2A, ZFYVE16
Column: supp_gkr715_nar-02838-a-2010-File008.pdf-4-CSPP1
Caption: Supplementary Data

Genes (40): ZNF641, KANSL1, SPTLC3, RUFY2, COA1, STT3B, TAF15, GREB1L, RPLP2, PKIA, ZNF451, MBNL1, TMEM201, PSMB7, NUP210, C3orf22, SLC60A2, IFT27, G3BP1, MPHOSPH9, ETV6, PNISR, DCLRE1C, EHF, TENT2, RREB1, IL12A, SRSF4, TP53, SCAF4, RAB6B, KCNJ2, RAPGEF2, BAG2, OSTM1, PIK3C2A, ZNF827, TMED5, SLC35D2, PCDH7
Column: supp_gkr715_nar-02838-a-2010-File008.pdf-5-LOC100132999
Caption: Supplementary Data

Genes (39): TGDS, PHTF2, ZNF207, TMEFF2, KDM2A, CCDC142, NAB2, TANC2, SAPCD1, MTMR9, RIMS1, EIF3B, PDXDC1, TRIO, NAA25, ID2, CBR4, RBM25, CCDC91, MTUS1, TRPC3, MMRN2, TAF1D, IDH1, GSE1, THRAP3, ARID2, SUPT20H, FARSB, CNOT4, MED31, FAM161A, DDX17, RBM6, NFX1, LIMCH1, ANGEL2, ABCB1, PHYKPL
Column: supp_gkr715_nar-02838-a-2010-File008.pdf-6-CCAR1
Caption: Supplementary Data

Genes (38): CPEB4, FLT1, FBXL17, PRKAG2, OSBPL10, ZNF500, RLIM, B3GAT2, RSBN1, SPTBN1, MIS18BP1, UGP2, RASAL2, SHOC1, GOT1L1, EIF3C, PPA2, BEND7, PHF20L1, ADAMTSL4, PIAS2, SYMPK, SMN1, CCDC144A, MDH1, FBXL3, NASP, ACACB, YTHDC1, RAB11FIP3, SRGAP2, RALGPS2, MED17, CHKB, BBX, DLEC1, RIOK3, DCUN1D1
Column: supp_gkr715_nar-02838-a-2010-File008.pdf-7-ATXN2L
Caption: Supplementary Data

Genes (41): SETD5, DDX46, RBBP6, NF1, EPHA3, PPHLN1, WNK1, ZNF273, CLNS1A, SSBP1, NKTR, C4orf33, FNDC3B, ZDHHC11, ZCCHC7, SLC20A1, TBX3, RBM26, DAND5, ARMC8, CUX1, ZNF638, AVIL, CTTN, ZNF224, CD44, TPGS2, XRCC5, GJA1, MORF4L2, ARHGEF12, URI1, GATAD2B, ODF2L, CDKAL1, ASB7, DCAF8, ARL17A, XXYLT1, SMURF2, ABCC10
Column: supp_gkr715_nar-02838-a-2010-File008.pdf-8-RNF213
Caption: Supplementary Data

Genes (39): TPP1, NLN, CLEC2D, SNRPA1, PCBP2, ANKRD36B, NDUFS8, POLR2J2, PDE7A, TFPI, LRPPRC, MPZL1, NPNT, TNRC6A, ZNF567, MAP4K4, PRKAR1A, ZBTB4, SLC25A40, SLC22A3, NMNAT1, IER3, BBLN, LNX1, IL6R, SCAF11, KCTD14, SLC6A14, PTPN12, SOX6, KIAA0232, DNPEP, SLCO3A1, NKAPD1, HIC2, MARK3, EXT1, MICAL3, PABPC1L
Column: supp_gkr715_nar-02838-a-2010-File008.pdf-9-FLJ35934
Caption: Supplementary Data

Genes (37): URGCP, SPIRE2, GOPC, PPP2R2A, CA12, SLC35E1, RBM22, NCOA7, VHL, DDX59, METTL3, NSUN6, USP53, IFNLR1, SQSTM1, HNRNPM, GNAQ, CCDC152, ZMYM2, RBMS3, SRSF8, GPATCH2, FYRD1, TMX3, CBFA2T2, PARVA, OGA, MTMR7, XRCC2, ATRX, PHKA1, SATB1, CEP162, PDE4C, VPS13D, FBXO9, FAM13A
Column: supp_gkr715_nar-02838-a-2010-File008.pdf-10-SPRY2
Caption: Supplementary Data

Genes (41): NAPEPLD, MINDY1, TMEM106C, TRPS1, GGA3, SEC61B, TRAPPC10, CCDC22, CEP295, HOXB6, CFLAR, DNASE1, SRSF7, LAMC3, RPS15A, CSAD, CDK13, U2SURP, DNAJC7, NOL4L, SLC25A16, DTWD1, HSF5, SRSF11, RUNX1, TMEM43, CAMSAP1, SF1, ARL17B, RFXAP, COA8, TSC1, SPEN, DCP2, SENP3, PJVK, PCNX2, SNRPN, PRDX2, PGF, SLC25A34
Column: supp_gkr715_nar-02838-a-2010-File008.pdf-11-ANKRD20A1
Caption: Supplementary Data

Genes (41): ZC3H7B, UCK1, PILRB, ZNF22, FGFR1, PCDH9, GNAS, UACA, NETO1, ZNF518A, ALPK1, GPATCH2L, TSLIG3A, HNRNPA1, ID4, ZNF280B, MZT2B, ZNF254, ZNF44, EIF3M, CCDC150, NIPBL, RDH13, C5orf24, EML5, ERICH1, KLHL29, PON2, SPDYE1, CEP55, ANAPC16, AKIP1, GOLGA4, POLR1B, CNNM2, OSBP2, PGM2L1, ALDH8A1, TAB3, GRIA2, CAMK2N1
Column: supp_gkr715_nar-02838-a-2010-File008.pdf-12-U2AF1
Caption: Supplementary Data

Genes (37): CYP3A5, DRC11, GPANK1, ABHD18, FBXW12, DBT, ZBTB35, IGF2BP3, DLGAP4, CDK5R1, BICD1, GXYLT1, B2M, SPG21, MSI2, DST, EMC1, DSG2, FAF1, RRBP1, SAP30L, ERCC1, COX16, DCAF7, DIP2C, CDV3, AP1G1, MBNL2, SOS2, PRR23E, STXBP4, KIAA1549, HNRNPL, LRCH3, TNFSF11, UBE2Z, LPAR2
Column: supp_gkr715_nar-02838-a-2010-File008.pdf-13-REV3L
Caption: Supplementary Data

Genes (41): PRDM5, ABHD11, USP25, TRAF4, EIF4A1, RABL6, DSTYK, CEP350, ZNF675, SPN, PHKA2, HSP90B1, PIK3CD, SLC2A14, INTS4, NBPF10, PAPLN, PLAGL2, SKI, GOLGA8A, LAMA5, LMO7, TMEM260, CRYZL1, USP47, ZNF713, SMC4, HIPK2, TOB2, PTCD1, PRKAA1, RMND1, CEP152, IGF1R, CUL4A, PLXNA2, ZNF700, PXK, KCTD15, COL4A2, CMBL
Column: supp_gkr715_nar-02838-a-2010-File008.pdf-14-N4BP2L2
Caption: Supplementary Data

Genes (41): MACF1, RNF145, SLC5A3, CTSB, ASXL2, DICER1, SCN1B, STEEP1, CDRT4, EIF4A2, ERLIN2, QKI, ZNF611, TMEM63A, PIP4K2A, TMED10, RAB1A, BRWD1, SURF1, CELSR3, ALMS1, VAPB, CES2, COQ9, TNPO2, PPDPF, NBR1, PRR11, VGLL4, MLLT6, OCIAD1, ATP5F1C, GAD1, CCDC90B, DNAJC22, CASP4, NRDC, TLL1, UBE2I, TCF12, ZNF493
Column: supp_gkr715_nar-02838-a-2010-File008.pdf-15-LOC285965
Caption: Supplementary Data

Genes (40): GIT1, POMT2, BAG4, HNRNPC, RPL35A, SCN11A, ZFHX3, SFI1, USP42, NFATC2IP, SENP7, HRK, ATF6, GEN1, ATP6V0E1, MAP1B, TMT1A, RAVER1, BCLAF1, NFAT5, TNRC18, PLCXD1, MID1, ORAI2, LRRC37A2, TRIM4, ATP8B1, SLC2A3, THRA, TTBK2, GLG1, SCARA3, SLC25A27, AIPL1, CRCP, MINK1, HNRNPD, RBM41, SMARCC2, ARF1
Column: supp_gkr715_nar-02838-a-2010-File008.pdf-16-GARNL3
Caption: Supplementary Data

Genes (33): RESF1, MFNG, MKNK1, CAPN1, NCAPD2, FAM9B, FZD1, DOT1L, ACKR3, RIMKLB, ESCO1, MYOF, NOTCH1, HAUS2, COL7A1, DHODH, YBEY, DCN, MT-CO3, RSRP1, MMD, MANEA, ME3, MKLN1, CPLANE1, KDM6B, KLF13, MECOM, LSM14B, GTSE1, CNTRL, DLG1, CHD4
Column: supp_gkr715_nar-02838-a-2010-File008.pdf-17-BMPR1B
Caption: Supplementary Data

Genes (44): DHX36, CCNL2, BACH1, SYCP3, SNRNP200, COL27A1, PCLO, COL8A1, ORC6, POMGNT2, ATF7IP, COL4A3, ZNF532, VWDE, GABRE, MAP3K20, FOXK2, WDR90, C1RL, FAAP24, CLK4, ANKRD9, ATM, HNRNPA3, RRP1, FOXN3, SECTM1, DENND4C, DIP2A, SERPINB6, FBXO7, MTCL2, FBXO45, ZNF333, TTC27, TEFM, CHD9, WSB1, GSPT1, TMC5, SDCCAG8, SF3B2, CDCA7, BCL6
Column: supp_gkr715_nar-02838-a-2010-File008.pdf-18-NUDT10
Caption: Supplementary Data

Genes (42): LRFN1, RHBDD3, ABCC2, ZNF274, SYNE2, RAB40C, ASXL1, PCSK6, ITPRIPL2, ZNF133, SLC7A5, ZNF85, ZNF430, MMAA, SLC26A6, TNFRSF10A, IRAK3, NEK1, MYLIP, SUGP2, ARHGEF4, PPP6C, PTPRO, TPR, YKT6, JMJD1C, POU2F1, UBQLN4, ZCCHC2, RAD21, SH3RF1, MSH6, ABHD2, SFXN3, SLC25A37, TMEM216, PLA2G5, PLEKHA6, MRPS5, ADARB2, VANGL1, SIRT4
Column: supp_gkr715_nar-02838-a-2010-File008.pdf-19-IL7R
Caption: Supplementary Data

Genes (34): PEX3, MLLT3, KGD4, NELL2, NUMBL, FAM110C, MYO10, SLC35D4, PLEKHH1, BCL2L11, GAS2L3, KDM4B, GTF2A2, OXTR, JPH3, NR2C1, MT-ND6, PEX1, NISCH, C15orf40, GANC, PIGX, KTN1, EWSR1, OBSCN, LMO4, EXOC7, CHST3, DIS3L2, PLCB4, CELF1, MSLN, PAXBP1, GLRB
Column: supp_gkr715_nar-02838-a-2010-File008.pdf-20-BAT1
Caption: Supplementary Data

Genes (45): DNAJC1, SCMH1, CENPI, ZNF107, PRSS58, QSER1, PRKAB2, PSCA, ZC3H6, TMTC3, PREPL, ANKRD10, ATXN7, EXOC3, CLK1, RAB26, CDC25A, ASTN2, TMC6, AP1AR, LTN1, STRBP, USP4, SCUBE3, CANX, CEP95, ZNF346, RHOU, CXCR4, ADAMTS6, LUC7L3, FBN2, PWWP2B, CEP97, CBL, UBE2L3, DALRD3, TCAF1, CISD3, SCRN3, TRAPPC13, ASH1L, CYB561, TCF25, APLP2
Column: supp_gkr715_nar-02838-a-2010-File008.pdf-21-POPDC3
Caption: Supplementary Data

Genes (37): FLNB, KDSR, KLHL27, NSUN4, TGIF2, IQGAP3, JAK2, NUAK1, RHBDD1, LRRC14, GLDN, RELL1, TAF1C, OPHN1, TRIM38, RPL14, UBA6, RACK1, SMCHD1, SLC16A3, LATS2, RPL23, TBC1D20, MIDN, PRPF38B, TNKS2, SMAD1, KMT2C, MDM4, PLAT, PBRM1, NUP58, RNF34, PLXNA1, NLRC5, KMT2E, IAH1
Column: supp_gkr715_nar-02838-a-2010-File008.pdf-22-FLJ22795
Caption: Supplementary Data

Genes (42): KIAA1217, ZNF12, AZI2, ISL1, INO80D, ZNF264, INTS7, ZBTB47, FANCM, COX5B, CNOT7, IPPK, ALG14, DENND1B, HPS4, ARGLU1, B3GALT6, ZNF30, FBXO11, GON4L, BRD10, IMMT, DENND1A, JAG2, APBB2, ARL15, DENND5A, EFHC1, HAL, DUSP2, CNOT3, CDK3, EID2B, ASPM, C18orf54, ZNF573, GPALPP1, DCAF6, ETV1, CHTF18, EVI5, ZMYM5
Column: supp_gkr715_nar-02838-a-2010-File008.pdf-23-UHRF1BP1L
Caption: Supplementary Data

Genes (41): SLC7A11, PFDN1, KICS2, ATP2B1, BTN3A1, SLC16A7, NME6, TCTN1, PLCG1, TNFSF15, KNOP1, BIVM, NFKBIA, PXDN, SLFN5, ANKH, RPL5, MIB2, SRRM2, TTC17, OTUD7B, RAC1, SNN, ZNF580, SRSF1, SMC5, ST6GALNAC4, ANGPTL4, LCORL, MAP2, RNF207, MED13L, SLF1, MYLK, MST1R, TUT7, PPEF1, PRPF39, SESN2, SLC22A15, PDPK1
Column: supp_gkr715_nar-02838-a-2010-File008.pdf-24-KIF11
Caption: Supplementary Data

Genes (38): KBTBD7, CDA, GPR161, GNAZ, MCM8, NMT2, CACNG7, GGA1, MKNK2, MAPKAPK3, CYP1A2, MT-ND3, PRKAR2A, LMBR1L, MRPL38, INSR, OTOS, PIEZO1, NFIC, EID3, TMEM250, NSD1, DUSP4, FXR1, KCTD12, FRYL, LIMA1, LTBP1, MARCKS, VWA8, EP400, PNPLA3, EPHB4, MFHAS1, ITGB8, PIGY, CXCL9, INTS10
Column: supp_gkr715_nar-02838-a-2010-File008.pdf-25-C2orf56
Caption: Supplementary Data

Genes (44): SFPQ, CCNE1, RPL38, CBX5, CCNT2, TTC14, ZNF10, ZNF708, ZNF618, RNPC3, ZNF805, SFXN1, RPL39, DHX9, RTTN, RC3H2, RPL37, CAMKK2, ZHX3, TP73, HECTD4, ATP1B1, CHD7, WBP1L, SOX4, CWC25, RDH11, ZNF292, RNF150, CTBP1, ZC3H11A, ZNF124, TMTC4, TOR3A, AKAP13, ZNF165, RPP14, BRD2, TTC3, RBBP4, CALR, ATMIN, ALG1, WSB2
Column: supp_gkr715_nar-02838-a-2010-File008.pdf-26-PSMD7
Caption: Supplementary Data

Genes (43): PSD3, RPS10, FKBP11, ITPRIP, MYCBP2, KLF3, L1CAM, DENND11, ENOSF1, PPRC1, LZTS2, LAMB1, REV1, ENSA, MTRF1, HEATR6, MRC2, ERAP1, NCOR2, NAV1, SECISBP2, MEGF6, SCNN1A, SGSH, NEMF, IL1R1, LARP1B, PCLAF, RHBDF2, SFXN4, PTMA, HECTD3, POU6F1, NPAS3, ENPP5, IKZF4, MVB12B, OSBPL3, NDE1, PTPN11, PACS2, NFYA, MNT
Column: supp_gkr715_nar-02838-a-2010-File008.pdf-27-EML2
Caption: Supplementary Data

Genes (43): GALNT11, FAM222B, FOLR1, SLC12A6, SOBP, BOD1L1, ANK1, EXPH5, SLC26A11, ZNF304, EXOSC6, FAM133A, EEF1A1, CPS1, ADAM17, TGIF1, VPS8, CDK10, G6PD, E2F2, MT-CO1, BRPF1, EIF2S3, CEP164, TOR1AIP1, SPSB1, EME1, TSR1, SNW1, ZNF786, UBXN2A, SREBF2, ZBTB7A, CYP1B1, UNC45A, ESCO2, EGFR, DNAJB1, VAV3, ATP5IF1, ALCAM, SUDS3, DYNC1LI2
Column: supp_gkr715_nar-02838-a-2010-File008.pdf-28-SLC11A2
Caption: Supplementary Data

Genes (42): USP31, RICTOR, TSC22D2, KLHL42, POLR3A, PABPC3, SYTL4, NFKBIZ, MTMR3, ITGB1, RBM4, HOXC9, POLR2J, RAP2C, MED29, ZNF213, RPAIN, ZNF195, TTI1, STXBP5, MT-ND2, ILF3, IFI16, ZNF100, MRPS31, ATOSB, RBM15, SCGB3A2, NUCB2, YIPF2, RBM27, SON, JUND, PLD1, PHF10, LPCAT3, MAN2B1, SMARCA4, NOP56, TNS1, ZBTB40, PTPN13
Column: supp_gkr715_nar-02838-a-2010-File008.pdf-29-HEG1
Caption: Supplementary Data

Genes (39): HOXB3, AGRN, FLVCR1, DCTN5, CDK5RAP2, AKAP1, ONECUT2, MLXIP, CTDSPL, PLEKHB2, UBALD2, EEIG1, E2F3, CBX3, NCOA1, FLRT3, CCDC14, PHOSPHO2, ENTPD4, LNPEP, MIER2, FUBP1, TMA7, PPP1R3E, PRRC2C, OGT, CENATAC, ACTB, JARID2, COL5A1, COPS7B, MYB, TMEM256, ZSCAN29, PALLD, WASHC4, ATXN7L1, SELENOH, MBD3
Column: supp_gkr715_nar-02838-a-2010-File008.pdf-30-ZNF692
Caption: Supplementary Data

Genes (19): UBAP2, UBN1, ZCCHC8, THOC2, TGS1, TEAD1, SS18L1, SYVN1, ZNF70, TM9SF4, RAI1, SEC14L1, SETD6, PTCD3, ZEB2, TRAK1, USP33, TNPO1, TP53RK
Column: supp_gkr715_nar-02838-a-2010-File008.pdf-31-PRDM15
Caption: Supplementary Data

Paper: PMC3258128
